Source: Rummagene, which extracts columns of genes from supplementary tables. Genes are given as human symbols even where the study used another organism, and not in the table's order.

Genes (10): CCR7, CCR1, TLR2, FCGR3B, FCGR2A, CXCR2, FPR1, CXCR1, PLEK, ITGAM
Column: 12920_2021_892_MOESM1_ESM.docx-0-Gene; 12920_2021_892_MOESM1_ESM.docx-1-Gene
Caption: Hub genes were validated using the GSE43696 dataset with platform GPL6480 [**1**]  Additional file 1. Supplementary figures and tables on modules and genes

Paper: PMC7893911
